Paper: PMC1592108
Source: Rummagene, which extracts columns of genes from supplementary tables. Genes are given as human symbols even where the study used another organism, and not in the table's order.

Column: 1476-4598-5-39.nxml--GAINED_AND_OVEREXPRESSED_GENES
Caption: 19, and 20 most frequently showed gains in copy number, while chromosomes 10 and 1**3**  Frequent copy number and expression altered genes1SYMBOLATP2B4LOC153222GBASGUSBRFC2MCM7GIMAP6LR8APOEEMP3FPR1LOST AND UNDEREXPRESSED GENESCYP1B1TDE2OPTNDNAJC12SIRT1PPP3CBGHITMCYP26A1LGI1SLKADD3MXI1ATRNL1KIAA1598NDFIP2MAP2K4DSG2TPTE
Genes (27): ADD3, APOE, ATP2B4, ATRNL1, CYP1B1, CYP26A1, DNAJC12, DSG2, EMP3, FPR1, GHITM, GIMAP6, GUSB, LGI1, MAP2K4, MCM7, MXI1, NDFIP2, NIPSNAP2, OPTN, PPP3CB, RFC2, SHTN1, SIRT1, SLK, TMEM176B, TPTE
